Gene lists read by software from the paper's tables and supplementary files (Rummagene). Names were converted to human gene symbols, whatever the organism studied; row order is not kept.

Genes (829): A2M, ABAT, ABCD4, ABHD2, ABRACL, ABTB1, ACACB, ACAT1, ACSL6, ACTR6, ACVR1B, ADA2, ADAM8, ADCY4, ADGRE1, ADGRE3, ADGRG3, ADK, ADORA1, ADORA2A, ADORA2B, AGBL2, AGPAT5, AHCYL2, AIDA, AIF1, AIMP1, AKAP7, ALG10, ALG14, ALOX15B, ANAPC13, ANAPC4, ANGPTL6, ANKFY1, ANKRD11, ANTXR2, AOC2, APOBEC2, APOL3, APOOL, AQP9, ARAP1, ARAP3, ARHGAP24, ARHGAP35, ARHGAP42, ARHGEF4, ARRDC2, ARSJ, ASAP2, ASS1, ATG2A, ATG4C, ATG9A, ATIC, ATP10B, ATP11A, ATP23, ATP5MG, ATP5PO, ATP9A, ATXN1, ATXN7L3, B4GALT1, B4GALT4, BACH1, BAIAP3, BANF1, BARD1, BCAT2, BCL2L11, BCL2L15, BEND5, BLNK, BLOC1S1, BNIPL, BOLA3, BORCS5, BPNT1, BRAF, BRD2, BRF2, BST1, BTK, C1QB, C1QC, C3AR1, C5AR1, CA4, CAAP1, CALHM6, CAMKK1, CAND2, CASKIN1, CC2D2A, CCDC136, CCDC146, CCDC17, CCDC24, CCDC43, CCDC59, CCDC85C, CCIN, CCL8, CCM2L, CCNE1, CCNG1, CCNJL, CCNL2, CCR1, CCT6B, CD14, CD180, CD81, CDA, CDC123, CDH4, CDK19, CDK5, CDKN2C, CDS2, CEBPB, CELSR2, CENPK, CENPM, CENPQ, CENPU, CENPX, CEP128, CEP57L1, CEP68, CEP72, CETN2, CFAP298, CFB, CFD, CFTR, CHEK1, CHM, CHST15, CIAO2A, CLEC6A, CLK1, CLK4, CNIH1, CNIH4, CNR2, CNTN2, COMMD10, COP1, COPG2, COPS3, COQ2, COX19, COX7B, COXFA4, CPB2, CRACDL, CRACR2B, CREBRF, CRISPLD2, CRKL, CSF2RA, CSF3R, CSRNP2, CST3, CTDSP2, CTNNBL1, CTRC, CUBN, CWC15, CXCL10, CXXC5, CYP20A1, CYP2R1, CYP2W1, CYREN, CYTH4, DACH1, DAGLB, DAPK1, DCBLD2, DCTN3, DDIT4, DDX3X, DEDD2, DEF8, DENND11, DENND1B, DENND5B, DEPDC5, DEPDC7, DGAT1, DGKD, DGKH, DHFR, DMP1, DNAJC6, DNASE1L2, DND1, DOK4, DPCD, DPH6, DPY30, DSE, DSN1, DUSP8, DYNLT4, DYSF, DZIP1, ECE1, EDF1, EEF1AKMT3, EFNA1, EID2, EIF3M, ELANE, ELAPOR1, ELF3, ELL, ELP4, ENO3, ENOPH1, EPB41L2, EPG5, EPHA1, EPHX2, EPSTI1, ERCC1, ERG, ERI1, ERP29, ESCO2, ETFA, ETNK1, EZH1, F13A1, FAHD1, FAM111B, FAM131A, FAM3C, FANCL, FAS, FASTKD2, FBXL22, FBXL4, FBXL5, FBXO24, FCHSD2, FCN1, FCRL3, FDFT1, FEM1C, FFAR2, FGD3, FGR, FHIP1A, FHIP1B, FIGNL1, FIGNL2, FITM1, FKBP3, FLT4, FMNL1, FNBP4, FOXO3, FOXQ1, FOXRED2, FRA10AC1, FRMD4B, FSD1L, FSD2, FTO, FUNDC1, FUT8, FXR2, FXYD4, GAB2, GAB3, GBP2, GCM2, GDI1, GDI2, GGA3, GGT1, GIGYF1, GINS2, GLDN, GLI1, GLIS2, GMPS, GNAL, GOLGA7B, GOT2, GPAT3, GPAT4, GPR146, GPR179, GPR31, GRIPAP1, GSDMD, GSTCD, GTF2H3, GTPBP2, GZF1, H1-2, H1-4, H2AC12, H2AC4, H2BC12, H2BC13, H2BC14, H2BC26, H2BC5, H2BC8, HASPIN, HAT1, HAUS1, HCK, HDAC11, HDAC9, HELLS, HERC1, HHEX, HIP1R, HLTF, HMGB1, HP, HPF1, HS3ST6, HSD11B2, HSD17B1, HSD17B4, HSF2BP, HSPB9, HTATIP2, ICAM3, IFI44, IFIT3, IFITM5, IFNAR1, IFNAR2, IFNGR2, IGF1R, IGHMBP2, IGSF6, IKBKB, IL10RA, IL10RB, IL17RA, IL1RAP, IL20RB, IL6R, IMPA1, IMPDH1, INAVA, ING4, INKA2, INSIG1, INTS7, IP6K1, IQCB1, IRF8, IRS2, ISG20, IST1, ITGAE, ITM2C, IVD, JAML, KAT2B, KCNJ10, KCNJ13, KCNJ16, KCNJ2, KCNK7, KCNK9, KDM4A, KDM6B, KDR, KHDC4, KIAA0513, KIAA2012, KIF9, KLF17, KLHL10, KLHL22, KLHL8, KMT5B, KPNA1, KREMEN1, KRT23, LAMB3, LCTL, LENG8, LGR6, LIN9, LITAF, LMTK2, LOXL4, LRATD2, LRFN1, LRRC32, LRRC51, LRRC63, LRRN4, LSM14B, LSM3, LTF, LVRN, LYPLAL1, LZTFL1, MAEA, MAFG, MAGED2, MAML2, MAP1B, MAP2, MAP4K4, MARCHF6, MBP, MCEMP1, MCTP2, MCTS1, MDH1, MECP2, MED15, MEF2C, MGST3, MIDN, MIER3, MIGA1, MINDY3, MINPP1, MKNK1, MKRN1, MMP25, MN1, MOB3C, MPV17, MPZL2, MRPL39, MRPL44, MRPL57, MRPS18B, MRPS21, MRPS35, MSH2, MTFR2, MTMR3, MXD1, MYBPH, MYD88, MYL12B, MYOZ3, MYRF, MYRFL, MZT1, NAE1, NAGS, NAIF1, NAXD, NDUFA9, NDUFB5, NDUFB6, NDUFV2, NECTIN2, NECTIN3, NEFM, NEURL1, NFAM1, NFE2, NFKB1, NFYC, NHSL2, NIBAN1, NID1, NLRP12, NME2, NOCT, NOD2, NOTCH2, NPAT, NRBF2, NREP, NRG1, NSMCE4A, NTAQ1, NUDCD1, NUF2, NUP37, NXT2, NYX, OMA1, OR10AD1, OR52W1, OSCAR, OTUD1, OVOL1, OXSR1, P2RY6, P3H2, PAFAH2, PAK1, PAQR6, PARD3, PARK7, PARP1, PARPBP, PARVG, PBX2, PCDH8, PCNA, PDE2A, PDXK, PDZD11, PEBP1, PECR, PFDN4, PFKFB4, PFKP, PGGHG, PGLYRP4, PGS1, PHF1, PHLDA1, PIK3R5, PIM1, PIP4P1, PKD1L3, PKNOX1, PLA2G12A, PLAGL2, PLEKHG6, PLEKHO2, PLK4, PLPP1, PLPPR3, PMAIP1, PMS1, PNOC, POLA2, POLD2, POLE2, POT1, PP2D1, PPIA, PPP1R3B, PPP2R3C, PRAG1, PRCP, PRDX2, PRIM2, PRMT3, PROM1, PRPS1, PRR5L, PRSS22, PSMA3, PSMA4, PSMB1, PSMB10, PSMB2, PSMB3, PSME1, PSME2, PSMG2, PSTPIP2, PTAFR, PTER, PTGER1, PTGES, PTPN22, PTPRO, PXDN, PXN, R3HCC1L, R3HDM4, RAB12, RAB20, RAB3GAP1, RAD18, RAF1, RAP1GAP, RAP1GAP2, RAP1GDS1, RARA, RARG, RASAL2, RASGRP4, RASSF1, RBBP7, RBBP8, RCBTB2, RCN2, REEP2, RELA, REPS1, RFC2, RFC4, RFFL, RFK, RFX5, RGS1, RGS16, RIPOR2, RMI2, RNASEH2A, RNF115, RNF149, RNF150, RNF227, RNF24, RPA3, RPH3AL, RPS26, RSRC1, RSU1, RTEL1, RTKN, RUNDC1, RUSC1, RXRA, S1PR1, S1PR4, SAFB, SAFB2, SAP18, SARM1, SCCPDH, SCN2B, SCUBE3, SDC3, SDS, SDSL, SEH1L, SELENOT, SEMA3B, SEMA7A, SEPTIN5, SERPIND1, SFN, SFR1, SFRP5, SFXN1, SFXN4, SH3BP2, SH3BP5, SHE, SHOC1, SHROOM4, SIK3, SKI, SLC13A4, SLC13A5, SLC16A12, SLC16A6, SLC1A1, SLC25A34, SLC25A37, SLC25A41, SLC26A1, SLC28A3, SLC2A3, SLC39A8, SLC45A4, SLC60A1, SLC6A2, SLC6A6, SLC6A9, SLC8B1, SLC9B2, SMCR8, SMG5, SMIM3, SMIM8, SMS, SMUG1, SNAI1, SNN, SNRPC, SNX1, SNX20, SNX3, SOCS3, SORD, SOX15, SP140L, SPACDR, SPATA46, SPATS2, SPICE1, SPMIP6, SPRY2, SPTY2D1, SRGAP1, SRP14, SRSF12, ST3GAL1, STAU1, STEAP4, STK10, STK40, STMP1, STOM, STRADB, STS, STX11, STX6, STX7, SUPT6H, SURF1, SUSD2, SUSD6, SVIL, SYNGR2, TAL1, TAPT1, TARM1, TAS1R3, TBCA, TBCE, TCEA1, TCEA2, TCF4, TCN1, TDP1, TDRD10, TERF1, TET1, TEX12, TFAP2C, TFE3, TG, TGFA, THEMIS2, TIAM2, TIMM9, TK1, TM7SF3, TMCC3, TMEM126B, TMEM129, TMEM140, TMEM164, TMEM79, TMEM81, TMEM88, TMLHE, TMPO, TMPRSS2, TMSB10, TMUB2, TNFRSF1B, TNIP1, TRAF3IP2, TRAPPC6A, TRIM37, TRIM56, TRIM72, TRUB1, TSPAN32, TSSK4, TTLL10, TTPAL, TUT7, TWSG1, TYMS, UBA3, UBR7, UCHL5, UFC1, ULK1, ULK4, UNC119B, UNC93A, UPP1, UQCRC2, USF1, USP1, USP32, USP54, USP6NL, USPL1, VAMP1, VAT1L, VCAN, VEGFA, VNN2, VPS25, VPS33B, VPS37B, VRK1, VSIR, WDR20, WDR41, WDSUB1, WHR1, WHRN, WLS, WNT4, WSB1, WTAP, WWTR1, XPNPEP1, XPO6, XRN2, YWHAH, ZDHHC18, ZDHHC2, ZDHHC23, ZDHHC6, ZDHHC7, ZFAND3, ZFYVE1, ZNF12, ZNF217, ZNF236, ZNF276, ZNF408, ZNF467, ZNF513, ZNF592, ZNF8, ZNF821, ZSWIM4, ZSWIM7, ZWILCH
Column: 40104_2023_890_MOESM6_ESM.xls-Prototheca_vs_S_agalactiae-gene_symbol
Caption: and these differences were even more significant for the S. agalactiae-infected group (n = 2,**4**)  Additional file 6: Table S4. List of the DEGs for each experimental comparison

Genes (1743): A4GALT, ABCA6, ABCA7, ABCB6, ABCB9, ABCC5, ABCG2, ABHD14A, ABHD14B, ABHD17B, ABHD3, ABHD6, ABHD8, ABI3, ACAA2, ACACA, ACAD8, ACADS, ACADSB, ACADVL, ACIN1, ACOT2, ACOT4, ACOX2, ACP2, ACSS2, ACSS3, ACTN4, ACTR10, ACTR1A, ACTRT3, ACVR1, ACVRL1, ACYP2, ADA2, ADAM19, ADAMTS1, ADAMTS12, ADAMTS15, ADAMTS3, ADAMTSL5, ADAR, ADARB2, ADCK2, ADCY4, ADCY5, ADCY8, ADCY9, ADGRA3, ADGRE5, ADGRF1, ADGRG6, ADGRV1, ADIPOR2, ADPRH, ADSS1, ADTRP, AEBP1, AFF2, AFF3, AGA, AGAP1, AGFG1, AGTPBP1, AHR, AICDA, AIG1, AKR1A1, AKR1C4, ALDH4A1, ALG5, ALOX15, ALS2CL, AMIGO2, AMOT, ANGEL1, ANGPTL4, ANKLE2, ANKRD29, ANKRD44, ANKRD46, ANKRD50, ANKRD53, ANO10, ANPEP, ANXA11, ANXA3, ANXA6, ANXA7, AOX1, AP1M2, AP2A2, AP2M1, AP2S1, AP3S1, APEH, APLP2, APOL3, APP, AQP9, ARC, ARFGEF3, ARHGAP15, ARHGAP27, ARHGAP31, ARHGAP9, ARHGEF12, ARHGEF16, ARHGEF37, ARID4A, ARID4B, ARIH2, ARL1, ARL14EPL, ARL6IP5, ARMC5, ARMC9, ARMCX3, ARMH4, ARPC5, ARSA, ARSI, ARSK, ASAP2, ASB11, ASB2, ASL, ASRGL1, ASTE1, ASXL1, ATF4, ATF5, ATOSB, ATOX1, ATP2B4, ATP2C1, ATP2C2, ATP5F1B, ATP6AP1, ATP6AP2, ATP6V0A1, ATP6V1A, ATP6V1F, ATP6V1H, ATP8A1, ATP8B1, ATRAID, ATXN1L, ATXN7, ATXN7L3B, AVPR2, AXL, B3GALNT2, B3GALT2, B3GALT5, B3GAT3, B3GLCT, B4GALNT3, B4GAT1, BACE1, BAG1, BAG2, BAIAP2, BANK1, BASP1, BATF, BATF2, BBS2, BBS9, BCAP31, BCAR3, BCAS1, BCKDHA, BCL11A, BCL2L13, BCL3, BCOR, BDH2, BEND7, BEX2, BHLHE40, BHLHE41, BICD1, BIN2, BLK, BLTP2, BLVRB, BMP2, BMPR2, BOK, BPNT2, BRD4, BRK1, BTBD3, BTLA, BTN1A1, BTRC, C1QL1, CA8, CAB39, CACNA1F, CACNA1I, CADM1, CALHM6, CALU, CAMSAP3, CAPS, CARMIL1, CARNS1, CASKIN2, CASP7, CAT, CAV1, CBFA2T3, CBR4, CCAR1, CCDC141, CCDC149, CCDC186, CCDC30, CCDC92, CCDC9B, CCND2, CCNJ, CCNY, CCR2, CCR5, CCT6B, CD163, CD180, CD19, CD22, CD24, CD274, CD300A, CD36, CD37, CD48, CD59, CD63, CD74, CD79A, CD79B, CD80, CD86, CD9, CDC14B, CDC42BPA, CDC42BPB, CDC42EP1, CDC50A, CDC5L, CDH23, CDH5, CDK14, CDK3, CDKL5, CDKN1C, CDR2, CEACAM1, CELA1, CELSR3, CEMIP2, CEP95, CERS1, CFAP161, CFAP70, CFP, CHADL, CHD1, CHERP, CHID1, CHMP5, CHPT1, CHRNA2, CHTF8, CIAO1, CIART, CIB1, CIBAR1, CIDEA, CIITA, CKM, CLASRP, CLBA1, CLCC1, CLCN1, CLCN5, CLDN8, CLEC4D, CLEC4F, CLEC4G, CLK2, CLK3, CLMN, CLTC, CMAS, CMIP, CMKLR1, CMTM8, CNDP1, CNKSR3, CNN2, CNN3, CNPY4, CNR2, COL4A1, COL4A2, COL5A3, COL8A2, COLEC12, COLGALT1, COMMD6, COPG1, COQ10A, COQ3, COQ5, COQ8A, COX15, COX5B, COX7A2, CPAMD8, CPEB2, CPM, CPPED1, CPT1B, CPT1C, CR2, CRCP, CREB3, CREB3L2, CREB3L4, CREG1, CRELD1, CRIP1, CRISP3, CROT, CRTC2, CRYAB, CRYZ, CSF3R, CSN1S1, CSN2, CSN3, CSTB, CTF1, CTLA4, CTNNA1, CTNNAL1, CTSB, CUEDC1, CWC22, CXCL10, CXCL5, CXCR5, CYB5A, CYB5R3, CYBRD1, CYP27A1, CYP2S1, CYP2U1, CYRIB, CYSLTR1, DACT1, DAPP1, DAXX, DBN1, DCBLD2, DCLK3, DCPH1, DCTD, DCTN3, DCUN1D2, DCXR, DDAH1, DDAH2, DDX10, DDX21, DDX27, DDX39A, DDX39B, DDX3X, DDX59, DECR2, DENND1B, DENND5B, DEPDC5, DEPTOR, DERL2, DERL3, DFFA, DGKH, DHDH, DHRS7, DHRS9, DHX32, DHX58, DIP2C, DIXDC1, DLAT, DLL4, DMAC1, DNAAF9, DNAH7, DNAH9, DNAJB2, DNAJC12, DNASE1L3, DNASE2, DOC2B, DOCK6, DPF3, DPH7, DQX1, DRC11, DTX3L, DUSP10, DUSP22, DUSP23, E2F2, EAF2, EBF1, ECH1, ECHDC1, ECHDC2, ECHDC3, ECHS1, ECI2, ECPAS, ECSIT, EDEM2, EDNRB, EEF1A2, EFCAB11, EFCAB14, EFHD1, EFNA5, EFR3A, EGR1, EGR2, EHD3, EHD4, EHF, EIF2AK3, EIF4B, EIF4EBP2, EIF5, ELF5, ELFN2, ELK3, ELMO1, ELMO3, ELMOD2, ELMOD3, EMC3, EMC4, ENDOD1, ENHO, ENPP1, ENTPD1, ENTPD4, ENTPD8, EPB41L4A, EPB41L4B, EPB41L5, EPDR1, EPHB3, EPHX3, EPM2AIP1, EPN2, EPPK1, EPS8, ERC1, ERCC8, ERLIN2, ERO1B, ESRRB, ETV3L, EVI5L, EXO5, EZH2, EZR, F2RL2, F5, FAAP100, FABP3, FABP4, FADS6, FAH, FAIM2, FAM107B, FAM114A1, FAM167A, FAM171B, FAM217B, FAM228B, FAM234A, FAM234B, FAM241B, FAM89A, FAR2, FARP2, FAS, FASN, FAT2, FBXW9, FCGR1A, FCGR3A, FCGRT, FCMR, FCRL3, FCRL5, FCRLA, FDX1, FDX2, FECH, FERMT2, FFAR2, FFAR3, FGD1, FGD2, FGFR1OP2, FGFRL1, FH, FHIP1A, FILIP1, FIP1L1, FITM2, FKBP7, FLYWCH1, FNBP4, FNDC4, FNDC5, FOLR2, FOLR3, FOXP4, FOXS1, FREM2, FST, FSTL4, FUCA1, FUCA2, FUS, FYB1, FYN, FZD5, FZD8, GAA, GABARAPL1, GAL, GALM, GALNT2, GALNT6, GANC, GAPT, GAREM1, GARIN1B, GAS6, GAS7, GATAD2B, GBF1, GBP5, GCAT, GCHFR, GCK, GCSAM, GEM, GFPT1, GFRA1, GFRA3, GGCX, GGH, GGT1, GHITM, GHR, GIPC2, GLB1, GLDN, GLI3, GLT8D1, GLUL, GLYCTK, GMFB, GNA11, GNAI1, GNAO1, GNB4, GNB5, GNS, GOLGA1, GOLGA7B, GP2, GPAA1, GPAM, GPATCH11, GPATCH8, GPC1, GPD1, GPHN, GPNMB, GPR141, GPR153, GPR176, GPR18, GPR183, GPR25, GPR65, GPR82, GPRC5B, GPRC5C, GPX4, GRAMD1A, GRSF1, GSE1, GSTM1, GSTM3, GSTT1, GTPBP1, GTPBP4, GUSB, HACE1, HADH, HADHA, HADHB, HAGHL, HCRTR1, HDAC3, HDAC4, HDAC6, HDLBP, HEATR4, HEATR5A, HECTD3, HELZ, HEPACAM, HERC5, HERC6, HERPUD1, HES2, HEXA, HEXB, HGSNAT, HHIPL2, HIBADH, HID1, HIKESHI, HIP1, HIP1R, HIPK2, HIVEP1, HIVEP3, HLX, HMBS, HMG20B, HMGA1, HMGCL, HMOX2, HNMT, HNRNPA3, HNRNPC, HNRNPH1, HNRNPU, HOGA1, HOMER3, HOOK1, HPN, HS1BP3, HS3ST1, HSD17B14, HSD17B4, HSH2D, HSPB8, HTATIP2, HTR1E, HTRA1, HYCC2, HYPK, IARS2, IBA57, ICA1, ICMT, ID2, ID3, IDH1, IDH3B, IDO1, IDUA, IFI30, IFI35, IFIH1, IFIT1, IFITM1, IFITM3, IFNAR2, IFNG, IGF1, IGFBP6, IGSF5, IKZF3, IL11RA, IL15, IL15RA, IL17A, IL17F, IL21R, IL2RA, IL2RG, IL33, IL36R, IL3RA, IL4I1, IL7R, IMMP2L, IMPA2, INAFM2, INHA, INPP1, INPP5D, INPPL1, IPO13, IRF1, IRF2, IRF4, IRF7, IRF8, IRF9, IRGQ, IRS1, IRX1, IRX2, IRX3, IRX5, ISCA1, ISG15, ITFG1, ITGA1, ITGA9, ITGAE, ITGAM, ITGAV, ITGB2, ITGB5, ITGB7, ITSN1, IVNS1ABP, IYD, JADE1, JAGN1, JAK3, JCHAIN, JMJD1C, JPH1, JUN, KANK4, KANSL1L, KATNAL1, KBTBD11, KCNK17, KCNK6, KCNK9, KCNN1, KCNQ5, KCNT1, KCTD17, KCTD19, KDELR3, KDM1B, KDM7A, KDSR, KHK, KIAA0319, KIAA1614, KIF13A, KIFC3, KLB, KLF15, KLF2, KLF9, KLHDC3, KLHDC7A, KLHL13, KLHL23, KLHL3, KLHL4, KLHL40, KLHL41, KMT2E, KRT78, KRT79, KYNU, L3HYPDH, LACC1, LACTB, LALBA, LAMP2, LAMP3, LAMTOR2, LANCL3, LAPTM4A, LAPTM4B, LARGE1, LAYN, LCAT, LDHB, LEMD2, LGALS1, LGALSL, LGMN, LIMD2, LIPA, LMAN2L, LMBR1, LMF2, LMNB1, LNP1, LOXL2, LPCAT2, LPCAT3, LPIN2, LPIN3, LPL, LPO, LRAT, LRATD1, LRP4, LRRC28, LRRC75A, LRRC8A, LRRFIP1, LRRK2, LRWD1, LSP1, LSS, LTA, LTB, LTB4R, LTBP2, LVRN, LY75, LY86, LYPD5, LYVE1, MACC1, MAD2L1BP, MAGIX, MAMLD1, MAN2A1, MANSC4, MAP2K1, MAP3K14, MAP3K20, MAP3K21, MAP4K1, MAP7, MAPK1IP1L, MAPK4, MAPKAPK5, MARCHF2, MATCAP1, MAX, MBD6, MCAM, MCEE, MCFD2, MCOLN1, MCTP1, MCUR1, MDFIC2, MECP2, MED12, MED15, MEI1, MEMO1, MERTK, MFGE8, MFSD6L, MGARP, MGST2, MIB1, MID1, MID2, MIGA2, MIMS2, MINDY1, MKKS, MLF2, MLPH, MLYCD, MMP13, MMP19, MNT, MOB3A, MOB3B, MOGAT1, MOGS, MORN2, MOSPD1, MOV10, MPC2, MPDZ, MPHOSPH8, MPPE1, MPV17, MRAS, MRC1, MRPS6, MS4A1, MS4A7, MSH5, MSL1, MSMO1, MSR1, MSRA, MSRB2, MST1, MT1A, MT1E, MTARC1, MTARC2, MTCH1, MTCL2, MTFMT, MTFR1, MTHFD1L, MTHFD2, MTHFD2L, MTHFR, MTMR11, MUC13, MUC15, MVB12A, MX2, MXD3, MXRA8, MYADM, MYBPC2, MYH15, MYL9, MYLK3, MYO18B, MYO7A, MYOZ1, MYZAP, MZB1, MZT1, NAA20, NAGK, NAPRT, NAPSA, NCF1, NCKAP1, NDFIP1, NDRG2, NDRG4, NDUFA11, NDUFA2, NDUFAF1, NDUFB3, NDUFC1, NDUFC2, NDUFS7, NDUFV1, NECTIN2, NEDD8, NEFM, NEMP2, NENF, NEU1, NEXMIF, NFATC1, NFATC2, NFIB, NFIX, NIN, NIPA1, NIPAL2, NIPAL4, NISCH, NLRC5, NMI, NMNAT1, NMRK1, NPL, NPM1, NPR3, NPTX1, NQO1, NR2F2, NR2F6, NR3C2, NRBP1, NRP1, NRP2, NRTN, NT5C2, NT5DC2, NT5DC3, NT5E, NTN4, NUB1, NUDT12, NUDT13, NUDT22, NUP210, NXF1, NYNRIN, OAS2, OAT, OAZ2, OBSL1, OCIAD2, OCRL, ODC1, OPHN1, OPLAH, OSBPL1A, OSBPL5, OSCAR, OSGEP, OSM, OXCT1, P2RX4, P2RY11, P2RY6, P4HA2, P4HA3, PAAF1, PACSIN1, PAEP, PAH, PAIP2B, PAK6, PALM2AKAP2, PANK3, PAPLN, PAQR4, PARD3B, PARD6B, PARD6G, PARM1, PARP12, PARP14, PARP16, PARP3, PARP9, PATJ, PAX5, PCCB, PCDH8, PCIF1, PCMT1, PCNX1, PCTP, PCYOX1, PDCD1LG2, PDE1B, PDE4A, PDE4C, PDE4DIP, PDE6D, PDE7B, PDGFA, PDHA1, PDHB, PDIA5, PDLIM5, PDXDC1, PDZD2, PEAR1, PEBP4, PEG3, PEMT, PEPD, PEX11G, PGBD1, PGBD5, PGD, PGM1, PGPEP1, PGRMC1, PHACTR2, PHF21A, PHF23, PHLDA3, PHLDB3, PHYH, PIGC, PIGG, PIGP, PIGX, PIGZ, PIK3C2B, PIK3R5, PIK3R6, PILRA, PINK1, PITHD1, PITPNC1, PKD1, PKD2, PLA2G15, PLA2G4B, PLA2G4F, PLA2G5, PLCD1, PLCE1, PLCG2, PLD3, PLD4, PLEKHB2, PLEKHF2, PLEKHG2, PLEKHH2, PLGRKT, PLIN2, PLIN3, PLOD3, PLPP3, PLPPR2, PLSCR3, PLXDC1, PLXNA2, PMEPA1, PML, PMM1, PNPLA2, PODXL2, POGLUT3, POLN, POLR2D, POLR3K, POMGNT2, POMT2, POU2AF1, POU2F2, PPARA, PPARG, PPIC, PPIP5K1, PPM1L, PPP1R14A, PPP1R3F, PPP2CB, PPP2R1B, PPP2R5B, PPT2, PRAF2, PRAM1, PRDX4, PRELID1, PRKAA2, PRKAG2, PRKCB, PRKCI, PRKDC, PRKG2, PRKN, PRMT1, PROSER2, PROX2, PRPF38B, PRR19, PRRC2C, PRRG1, PRX, PRXL2B, PSAP, PSD3, PSMA6, PSMB5, PSMB8, PSMB9, PSMD2, PSME1, PSME2, PSRC1, PSTPIP1, PTDSS1, PTGDR2, PTGR3, PTHLH, PTK2B, PTMA, PTMS, PTOV1, PTP4A3, PTPN1, PTPN2, PTPN21, PTPN22, PTPN3, PTPRN, PTPRR, PTTG1IP, PUM1, PXMP2, PXMP4, PXYLP1, PYROXD2, PYURF, QDPR, RAB11FIP5, RAB15, RAB20, RAB23, RAB25, RAB26, RAB27A, RAB3C, RAB3IL1, RABAC1, RAC2, RADX, RAE1, RALGDS, RAPGEF2, RAPGEFL1, RASA1, RASAL1, RASD1, RASEF, RASSF5, RASSF8, RBM27, RBM43, RC3H2, RCE1, RECQL5, REEP6, RERE, RET, RFNG, RGL3, RGN, RGP1, RGS1, RGSL1, RHBDD1, RHEX, RHOBTB2, RHOBTB3, RHOQ, RHOV, RHPN2, RIC1, RIGI, RILP, RIMBP2, RIPK1, RIPOR2, RMDN2, RNASE4, RND2, RNF126, RNF130, RNF20, RNF207, RNF217, RNF39, RNF43, RNPEP, ROR2, RPIA, RPL18, RPL22, RPL27A, RPL28, RPL36, RPL36A, RPL37, RPS10, RPS15, RPS15A, RPS21, RPS24, RPS27, RPTN, RRAD, RRP9, RSAD2, RSKR, RTL5, RTN3, RTN4, RUNX3, RUSF1, S100A4, S100B, S1PR3, SACK1C, SACK1H, SAMD9, SAPCD1, SAR1B, SART1, SAT2, SATB2, SBF2, SBK1, SBNO2, SCAMP2, SCAMP5, SCARB2, SCD, SCN2A, SCN3B, SCP2, SCPEP1, SDC2, SDF4, SDHA, SDHC, SDHD, SDK1, SEC13, SEC22C, SEC23A, SEC24B, SEC24D, SEC31B, SEL1L3, SELENBP1, SELENON, SELL, SELP, SELPLG, SEMA3A, SEMA3C, SEMA4D, SEMA6C, SEPTIN11, SEPTIN2, SEPTIN4, SERINC5, SERPINB9, SETBP1, SETD4, SF1, SF3A1, SFT2D2, SFXN3, SFXN5, SGMS1, SGPL1, SH2D3C, SH3BGRL2, SH3BP4, SH3GL2, SH3RF3, SH3TC2, SHANK2, SHC2, SHPK, SHROOM2, SHROOM3, SIK2, SIRPB1, SIX5, SLAIN1, SLAMF1, SLAMF6, SLC11A1, SLC16A5, SLC16A6, SLC17A5, SLC17A9, SLC1A3, SLC20A1, SLC22A4, SLC25A17, SLC25A28, SLC25A40, SLC25A43, SLC27A4, SLC28A1, SLC31A1, SLC33A1, SLC33A2, SLC34A2, SLC35A1, SLC35E1, SLC35F5, SLC35G1, SLC35G2, SLC36A4, SLC38A10, SLC38A12, SLC38A3, SLC38A6, SLC39A1, SLC39A11, SLC39A2, SLC39A3, SLC39A7, SLC39A9, SLC40A1, SLC43A1, SLC45A3, SLC46A1, SLC48A1, SLC4A4, SLC50A1, SLC52A2, SLC5A9, SLC60A1, SLC6A12, SLC6A9, SLC7A1, SLC7A10, SLC7A4, SLC7A5, SLC9A5, SLC9A7, SLCO2B1, SLCO5A1, SLX1A, SLX4IP, SMAD7, SMDT1, SMIM14, SMPD3, SNRPN, SNTA1, SNTB2, SNW1, SNX15, SNX24, SNX5, SOCS3, SOD1, SORT1, SOWAHB, SP110, SP140L, SP2, SPATS2L, SPDEF, SPECC1, SPEM1, SPG21, SPIB, SPIC, SPP1, SPR, SPRY4, SPSB1, SPTBN4, SPTBN5, SPTLC1, SPTLC3, SQOR, SRP14, SRPK2, SRPX, SRRM2, SSC5D, SSH1, SSH3, SSR3, SSTR2, ST3GAL4, ST6GALNAC4, STAB1, STAC2, STAMBPL1, STAP2, STAT1, STAT2, STAT3, STK16, STK32C, STK38L, STK4, STON2, STRA6, STT3B, STX17, STX8, STXBP6, STYXL1, SUCLG1, SUCNR1, SUGP1, SULT1A1, SUMF1, SUMO3, SUPT6H, SUSD1, SWAP70, SYDE2, SYNE1, SYNGR1, SYNGR2, SYNM, SYNPO2, SYPL1, SYT17, SYVN1, TAB2, TACR2, TAF4, TAF4B, TALDO1, TANC1, TANC2, TAP1, TAP2, TAPBP, TARS1, TARS2, TBC1D13, TBC1D16, TBC1D19, TBC1D24, TBC1D32, TBC1D9, TBC1D9B, TBX3, TCAF1, TCERG1, TCF4, TCN2, TCTA, TEK, TEKT3, TEN1, TENT5A, TENT5B, TEP1, TET2, TEX261, TEX35, TFEB, TFF3, TGFBR3, TGM2, TGS1, THBS1, THNSL1, THRB, TIFAB, TIMP4, TINAGL1, TLCD3B, TLE3, TLN2, TLR10, TLR9, TM4SF5, TM9SF2, TMBIM6, TMC5, TMC8, TMCC1, TMED3, TMED4, TMED7, TMEM106A, TMEM125, TMEM134, TMEM135, TMEM140, TMEM14C, TMEM156, TMEM158, TMEM167A, TMEM17, TMEM170B, TMEM205, TMEM208, TMEM223, TMEM236, TMEM243, TMEM25, TMEM254, TMEM37, TMEM38A, TMEM47, TMEM60, TMEM63B, TMEM64, TMEM68, TMEM70, TMEM80, TMEM87A, TMEM87B, TMEM8B, TMEM9, TMEM9B, TMTC1, TMTC2, TMX3, TMX4, TNFAIP2, TNFRSF13B, TNFRSF13C, TNFRSF25, TNFRSF9, TNFSF11, TNFSF13B, TNIP3, TNPO1, TOM1L1, TOP1, TP53BP2, TP63, TPCN1, TPD52L1, TPRN, TPST1, TRANK1, TRAPPC4, TRIM27, TRIM3, TRIM32, TRIM36, TRIM38, TRIM41, TRIM45, TRIM7, TRPC3, TRPV2, TRPV6, TSC22D2, TSHZ1, TSPAN17, TSPAN5, TSPYL2, TSPYL5, TSSK1B, TTC23L, TTC39A, TTC8, TTC9, TUBA8, TUBB1, TXNDC12, TXNDC15, TXNRD1, U2AF1L4, UAP1L1, UBA52, UBA7, UBALD2, UBASH3B, UBE2E2, UBE2F, UBE2L6, UBE2Q2, UBE3B, UBE4A, UBTF, UBXN11, UCK1, UEVLD, UGCG, UHMK1, ULK2, UMAD1, UNC13B, UNC5B, UNK, UQCC1, UQCC5, UQCRC2, UQCRFS1, UROD, USHBP1, USP18, USP42, UST, UVRAG, VANGL1, VAT1, VCP, VDR, VIPR1, VKORC1, VKORC1L1, VLDLR, VMAC, VOPP1, VPREB3, VPS29, VPS4A, VSIG4, VWA5A, VWA8, VWF, WARS1, WAS, WDFY2, WDR11, WDR19, WDR35, WFIKKN1, WIPF1, WNT11, WSCD2, XAF1, XBP1, XIAP, XPNPEP2, XXYLT1, YBEY, YES1, YIF1A, YJU2B, YKT6, YOD1, ZBTB2, ZBTB25, ZBTB32, ZC3H12D, ZC3H6, ZCCHC13, ZCWPW1, ZDHHC1, ZDHHC24, ZFHX2, ZFP30, ZFP36, ZFYVE21, ZFYVE9, ZHX3, ZMAT3, ZMIZ1, ZMIZ2, ZMYND15, ZNF174, ZNF185, ZNF219, ZNF292, ZNF296, ZNF404, ZNF428, ZNF548, ZNF599, ZNF608, ZNF619, ZNF704, ZNF827, ZNFX1
Column: 40104_2023_890_MOESM6_ESM.xls-Mastitis_vs_healthy-gene_symbol
Caption: and these differences were even more significant for the S. agalactiae-infected group (n = 2,**4**)  Additional file 6: Table S4. List of the DEGs for each experimental comparison

Genes (605): ABCC5, ABCG2, ABHD6, ACACA, ACAD8, ACADVL, ACOT2, ACSS2, ACSS3, ADAMTS1, ADAMTS15, ADCY4, ADCY5, ADCY8, ADIPOR2, ADSS1, AEBP1, AFF2, AGA, AGAP1, AGFG1, AICDA, AIG1, ALS2CL, AMOT, ANGPTL4, ANKRD29, ANKRD44, ANKRD50, ANO10, ANXA11, ANXA3, AOX1, AP2M1, AQP9, ARHGAP15, ARHGAP27, ARHGEF16, ARL1, ARL6IP5, ARMH4, ARSA, ARSK, ASB2, ASL, ASXL1, ATOSB, ATOX1, ATP2B4, ATP2C2, ATP8B1, B3GLCT, B4GALNT3, BACE1, BAG1, BAIAP2, BANK1, BATF, BCAR3, BCKDHA, BCL11A, BCOR, BEND7, BHLHE40, BICD1, BIN2, BLK, BLVRB, BPNT2, BRK1, BTLA, BTN1A1, BTRC, C1QL1, CA8, CAB39, CACNA1I, CALU, CBR4, CD163, CD19, CD22, CD274, CD37, CD48, CD63, CD74, CD79A, CD79B, CD80, CDH5, CDK3, CELSR3, CEMIP2, CFAP161, CFAP70, CFP, CIART, CIB1, CIDEA, CIITA, CKM, CLCN5, CLDN8, CLEC4D, CLMN, CLTC, CMAS, CMIP, CMKLR1, CNN3, COL4A1, COL4A2, COLEC12, COQ10A, COX15, CPAMD8, CPEB2, CPT1B, CPT1C, CREB3L2, CREB3L4, CRELD1, CRYZ, CUEDC1, CXCL5, CXCR5, CYBRD1, CYP27A1, CYP2S1, DBN1, DCPH1, DDAH1, DHRS9, DIP2C, DNAH7, DNAH9, DNAJC12, DOC2B, DOCK6, DRC11, DTX3L, E2F2, EBF1, ECHDC1, ECHDC2, EDNRB, EEF1A2, EFHD1, EHD3, EHD4, ELF5, ELFN2, ELMOD3, EMC3, ENDOD1, ENPP1, EPB41L4B, EPB41L5, EPHX3, EPN2, EPPK1, ERLIN2, ESRRB, EXO5, EZH2, F2RL2, FABP3, FABP4, FAH, FAM107B, FAM114A1, FAM217B, FAM234B, FAM241B, FASN, FCGR1A, FCGR3A, FCGRT, FCMR, FCRL5, FCRLA, FFAR3, FGD1, FGD2, FGFR1OP2, FILIP1, FKBP7, FOLR2, GAA, GALM, GALNT6, GAPT, GARIN1B, GAS6, GBP5, GCAT, GCK, GCSAM, GFRA1, GGCX, GHITM, GIPC2, GLB1, GLUL, GNA11, GNAI1, GNB4, GNB5, GOLGA1, GP2, GPAM, GPATCH8, GPD1, GPR176, GPR25, GPR65, GPRC5B, GPX4, GSE1, GSTM1, GSTM3, GUSB, HACE1, HADH, HADHB, HCRTR1, HDAC6, HEATR4, HEATR5A, HELZ, HEXA, HIBADH, HIKESHI, HIP1, HIVEP1, HIVEP3, HMG20B, HMGCL, HMOX2, HNMT, HNRNPH1, HOGA1, HOMER3, HTRA1, IBA57, IDH1, IDUA, IFI35, IFIH1, IFITM1, IGSF5, IL15RA, IL17A, IL17F, IL21R, IL3RA, IL4I1, IL7R, INPP1, IRF1, IRF4, IRF7, IRF9, IRS1, ITGA9, ITGAE, ITGB5, ITGB7, ITSN1, IYD, JADE1, JAK3, JCHAIN, KANK4, KDELR3, KDM7A, KIAA1614, KLB, KLF9, KLHL13, KLHL3, KLHL4, KRT78, KRT79, LACC1, LAMP2, LAMP3, LAPTM4A, LAPTM4B, LARGE1, LDHB, LGALSL, LIPA, LMNB1, LPCAT2, LRAT, LRRC75A, LRRC8A, LRRFIP1, LRRK2, LSP1, LTA, LTBP2, LYPD5, LYVE1, MAMLD1, MAP2K1, MAP3K21, MARCHF2, MCTP1, MDFIC2, MERTK, MIB1, MLYCD, MMP13, MNT, MOB3A, MOGAT1, MOSPD1, MOV10, MPC2, MPDZ, MPHOSPH8, MRC1, MS4A1, MSRA, MT1E, MTHFD2L, MTMR11, MUC13, MUC15, MX2, MXRA8, MYBPC2, MYLK3, MYO18B, MYO7A, NAPSA, NCF1, NDRG2, NDRG4, NIPAL2, NLRC5, NMI, NPTX1, NR2F6, NR3C2, NRTN, NT5C2, NT5DC2, NTN4, NUB1, NUDT22, NYNRIN, OAZ2, OCRL, ODC1, OPHN1, OPLAH, OSBPL1A, OSBPL5, P2RY11, P2RY6, P4HA2, PACSIN1, PAH, PAIP2B, PAK6, PARD3B, PARD6B, PARD6G, PARM1, PARP12, PARP14, PARP9, PATJ, PAX5, PCMT1, PDCD1LG2, PDE1B, PDE4C, PDE7B, PDLIM5, PDXDC1, PEBP4, PEG3, PEX11G, PGBD5, PGD, PGM1, PGPEP1, PHACTR2, PIGP, PIK3R6, PILRA, PITHD1, PLA2G15, PLCE1, PLCG2, PLD3, PLD4, PLEKHG2, PLIN2, PLIN3, PLOD3, PLPP3, PLXDC1, PMEPA1, PML, POLR3K, POMT2, POU2AF1, POU2F2, PPARA, PPP1R14A, PPP2CB, PPP2R1B, PPP2R5B, PRKAA2, PRKCB, PRMT1, PROX2, PSAP, PSD3, PTGR3, PTHLH, PTP4A3, PTPN21, PTTG1IP, PYROXD2, RAB3IL1, RABAC1, RAC2, RADX, RAPGEF2, RASAL1, RASEF, RASSF8, RHBDD1, RHOBTB3, RHPN2, RIC1, RILP, RIMBP2, RNASE4, RNF130, RPL36, RRAD, RTN4, RUNX3, S100B, S1PR3, SAMD9, SATB2, SBF2, SCAMP5, SCARB2, SCD, SCN3B, SDC2, SDHC, SEC24D, SEL1L3, SELPLG, SEMA3A, SEMA4D, SEPTIN4, SERPINB9, SFT2D2, SFXN5, SGPL1, SH3BGRL2, SH3GL2, SH3RF3, SH3TC2, SIK2, SIRPB1, SLC17A5, SLC1A3, SLC31A1, SLC33A2, SLC34A2, SLC35F5, SLC35G1, SLC38A12, SLC38A3, SLC39A2, SLC40A1, SLC48A1, SLC52A2, SLC6A12, SLC7A1, SLC7A10, SLC9A7, SLCO5A1, SLX4IP, SMAD7, SMPD3, SNRPN, SNTA1, SNTB2, SNX5, SOWAHB, SP110, SP2, SPEM1, SPG21, SPIB, SPIC, SPP1, SPTBN5, SPTLC3, SRPX, SRRM2, STAC2, STAP2, STAT2, STXBP6, SULT1A1, SUMF1, SUMO3, SYNGR1, SYNM, SYT17, TAP2, TBC1D24, TCF4, TCN2, TCTA, TEK, TEN1, TENT5B, TEX35, TFF3, TGFBR3, TGM2, TGS1, THBS1, THNSL1, THRB, TIFAB, TLCD3B, TLR9, TMEM135, TMEM17, TMEM236, TMEM63B, TMEM87A, TMEM8B, TMEM9B, TNFAIP2, TNFRSF13B, TNFRSF13C, TOM1L1, TPD52L1, TPST1, TRIM32, TRIM7, TSPAN17, TSSK1B, TXNDC15, TXNRD1, U2AF1L4, UBA52, UBA7, UBASH3B, UBTF, UEVLD, UGCG, ULK2, UNC13B, UNC5B, UNK, USHBP1, USP42, UST, VAT1, VIPR1, VKORC1, VMAC, VPS4A, VSIG4, VWA5A, WDFY2, WIPF1, WSCD2, XPNPEP2, YBEY, YKT6, ZBTB32, ZCCHC13, ZCWPW1, ZDHHC24, ZFP36, ZHX3, ZMAT3, ZMIZ1, ZMIZ2, ZMYND15, ZNF219, ZNF296, ZNF404, ZNF548, ZNF827
Column: 40104_2023_890_MOESM6_ESM.xls-Core_mastitis_response_genes-gene_symbol
Caption: and these differences were even more significant for the S. agalactiae-infected group (n = 2,**4**)  Additional file 6: Table S4. List of the DEGs for each experimental comparison

Genes (7): CIITA, FCRL5, GNA11, HIP1, LAPTM4A, P2RY6, SPTBN5
Column: 40104_2023_890_MOESM10_ESM.xls-Foglio1-Unnamed_0
Caption: 5 and ordered as follows according to the MCC ranking method: milk conductivity, lactose, P2RY**6**  Additional file 10: Table S6. Predictive performances obtained through ROC analysis for the hub genes

Paper: PMC10320993 (part 2 of 2)
